Source: Rummagene, which extracts columns of genes from supplementary tables. Genes are given as human symbols even where the study used another organism, and not in the table's order.

Genes (20): APLP2, CTSS, DAP3, EPB41L4B, GATA3, HYAL1, KLF3, KLK2, KRT10, MEF2A, NTN4, OAT, PA2G4, PDIA3, RTN3, SERPINB5, SMAD2, TGFB1, THBS1, TIMP3
Column: 12885_2018_4590_MOESM2_ESM.docx-6-Unnamed_0
Caption: in relation to ICC progression and repeatedly observed among studies is reported in Table **2**  Table S1. Dysregulated miRNAs in ICC progression in multiple studies as retrieved from the reviewed literature. Table S2. Validated target genes for the dysregulated miRNAs in ICC progression in multiple studies (data retrieved from miRWalk2.0). Table S3. Enrichment analysis for validated target genes of miRNA down-regulated in ICC progression (Kegg Pathways). Table S4. A group of 5 up-regulated miRNAs retrieved by multiple studies in the present review. Table S5. Enrichment analyses for genes targeted (n= 2620) by the above 5 miRNAs up-regulated in ICC progression (Kegg Pathways). Table S6. Enrichment analyses for genes targeted (n= 2620) by the above 5 miRNAs up-regulated in ICC progression (Virus Mint). Table S7. Altered expression levels of genes relevant for ICC (reported in CCDB) targeted by dysregulated miRNAs in ICC progression. (DOCX 39 kb)

Genes (34): ANLN, APOL2, BCL2L1, CCN2, CEACAM6, CRABP2, ERBB4, FGFR2, IER5, IFI6, IMP3, ITM2C, KIT, KRT7, KRT8, MAP3K11, MCM2, MMP1, MMP12, MMP14, MYCN, NDRG1, NDUFS6, PCNA, PDGFRA, PIGF, PIGT, S100A8, SAA1, SFN, STAT1, TBC1D1, TPX2, VEGFC
Column: 12885_2018_4590_MOESM2_ESM.docx-6-Unnamed_1

Paper: PMC6020348
